Paper: PMC9655146
Gene lists read by software from the paper's tables and supplementary files (Rummagene). Names were converted to human gene symbols, whatever the organism studied; row order is not kept.

Column: plants-11-02878.nxml--Treatment; plants-11-02878.nxml--Combinations
Caption: for callus induction. Different combinations of 6-benzylaminopurine (BAP), 2,4-Dichlorophenoxyacetic acid (2,4-D), and Kinetin (Kn) (**Table 4**)  Combinations of phytohormones utilized for callus induction in Salvia rosmarinusC1C2C3C4C5C6
Genes (5): C6, C5, C2, C4A, C3
